Paper: PMC7026085
Gene lists read by software from the paper's tables and supplementary files (Rummagene). Names were converted to human gene symbols, whatever the organism studied; row order is not kept.

Column: 41398_2020_Article_689.nxml--Gene
Caption: common variants that may modulate the antidepressant response differently by treatment group (Figs. S2, S**3**)  Top SNPs showing a genome-wide significance or a strong signal for modulating the antidepressant response (P < 9 × 10−07; Bonferroni correction for the number of SNPs tested as well as the genetic model and stratification by treatment)*IL1APIK3C2BAGXTACECYP2C8GNA15PPP2CBEPHA5SGMS1PRKAA2PLCH2PLA2G4CGBAPRKCERPTORGNA11
Genes (16): ACE, AGXT, CYP2C8, EPHA5, GBA1, GNA11, GNA15, IL1A, PIK3C2B, PLA2G4C, PLCH2, PPP2CB, PRKAA2, PRKCE, RPTOR, SGMS1
